Paper: PMC7661398
Gene lists read by software from the paper's tables and supplementary files (Rummagene). Names were converted to human gene symbols, whatever the organism studied; row order is not kept.

Column: 10565_2020_9552_MOESM1_ESM.xlsx-Table1-Gene_ID; 10565_2020_Article_9552.nxml--Gene_ID
Caption: used for the illustration and can be downloaded from NCBI. I also include two **supplemental files**  (XLSX 20584 kb)
Genes (20): MCTP1, ITGAM, FOSL2, STX3, TRIM25, MAPKAPK2, CARD6, THAP11, FAR1, HAPSTR1, SOD1, PPOX, AP5B1, TMEM185B, ATG14, MXD1, CREBL2, ARID3A, SRSF8, FUZ

Column: 10565_2020_Article_9552.nxml--ID
Caption: the greatest difference between the control and the prexasertib treatment are listed in Table **3**  The first 20 genes that differ most in transcriptome between the three controls (CTRL) and three treatments (TREAT) with prexasertib, together with expression counts and associated t testsTNFSF10CASP2CSE1LBBC3AK2CASP4ANP32AMYD88CASP10BCL2MAPK8BCL2L13HTRA2BAXXAF1CASP1MOAP1MCL1NAIPCASP8
Genes (17): ANKRD36B, PPCDC, PIGG, SLC60A2, ABCA5, ALG13, EZH1, RC3H2, DYRK1A, HELLS, PLA2G6, TTN, CNNM3, ANKRD36C, STK39, ANKRD36, CCNH

Column: 10565_2020_Article_9552.nxml--Gene; 10565_2020_9552_MOESM2_ESM.xlsx-Apoptosis-Table_3
Genes (20): CASP10, NAIP, CSE1L, TNFSF10, MYD88, CASP2, CASP8, HTRA2, XAF1, BBC3, BCL2L13, MAPK8, AK2, MCL1, ANP32A, CASP1, BAX, CASP4, MOAP1, BCL2

Column: 10565_2020_9552_MOESM2_ESM.xlsx-Apoptosis-Gene; 10565_2020_9552_MOESM2_ESM.xlsx-Apoptosis-Gene_1
Caption: (XLSX 8443 kb)
Genes (82): DIABLO, PMAIP1, AVEN, CASP8, HTRA2, BCL2, BAX, FAS, FADD, BMF, CASP9, TRAF1, CASP5, TNFRSF10A, CASP7, NLRP1, NOL3, BAK1, TNFRSF1A, CYLD, ENDOG, CASP2, BOK, BID, MALT1, TNFRSF1B, MYD88, BNIP3L, MCL1, CYCS, BCL2A1, TRAF2, BBC3, AIFM1, TNFRSF10D, NAIP, NLRP3, FASLG, BIRC3, BIK, BAD, TNFRSF10C, ANP32A, BCL2L10, TRADD, XIAP, OPA1, RIPK3, BNIP3, PYCARD, GAPDH, BCL2L11, BCL2L14, MOAP1, XAF1, MAPK8, BCL2L13, BCL2L12, TNF, RIPK1, HRK, BCL2L1, TP53, BIRC2, CASP14, TNFSF10, CASP12, AK2, CSE1L, CASP3, TNFRSF10B, APAF1, CRADD, PIDD1, BECN1, CASP4, CFLAR, CASP10, CASP6, CASP1, BCL2L2, SH3GLB1
